Paper: PMC5204341
Gene lists read by software from the paper's tables and supplementary files (Rummagene). Names were converted to human gene symbols, whatever the organism studied; row order is not kept.

Column: supp_gr.210609.116_Supplemental_Table_S4.docx-0-Genes_analysed_by_phenotype
Caption: Supplemental Material
Genes (30): PDGFB DCTN1 NDUFB7 TUFM COX14 IARS2 GAD1 WFS1 UBA1 NDUFV2 BOLA3 BCS1L NDUFA12 ACO1 PUS1 REEP1 PDHB NDUFA3 AARS1 SURF1 CLN5 PCK2 C19orf12 XK NDUFAF4 CFTR DNM1L GPT2 JPH3 MRPL3

Column: supp_gr.210609.116_Supplemental_Table_S4.docx-0-Genes_analysed_by_phenotype_1
Caption: Supplemental Material
Genes (28): NDUFV3 PRKN YARS2 MRPL44 FA2H ACO2 NDUFAF5 NDUFA2 EARS2 AR COX15 TYMP RMND1 PRNP GALNS PDGFRB TACO1 CLN6 GLB1 COXFA4 PDHA1 IBA57 HINT1 DNAJB2 RRM1 VAPB PET100 NDUFB8

Column: supp_gr.210609.116_Supplemental_Table_S4.docx-0-Genes_analysed_by_phenotype_2
Caption: Supplemental Material
Genes (28): COXFA4L2 TBP GFER MRPS16 NDUFAF6 NDUFA9 ECHS1 SLC20A2 CTSF HSPB1 DYNC1H1 CLEC4M AGK TK2 UQCC2 PANK2 GM2A RRM2B ASAH1 RRM2 PRR36 IVD JPH3 NDUFB9 COX20 PDHB NFU1 MTRFR

Column: supp_gr.210609.116_Supplemental_Table_S4.docx-0-Genes_analysed_by_phenotype_3
Caption: Supplemental Material
Genes (28): SCO1 RRM2B ECI1 PDHX TMEM70 NDUFA5 LARS2 HSPB2 DNAJC5 NDUFS1 COX6B1 UQCC3 PLA2G6 SDHA NDUFAF2 COX10 DYSF GFM1 MRPS22 XPR1 NDUFAF7 CHKB NIPSNAP1 HEXA ATP7A XK VPS13A AGTR1

Column: supp_gr.210609.116_Supplemental_Table_S4.docx-0-Genes_analysed_by_phenotype_4
Caption: Supplemental Material
Genes (27): SURF1 BICD2 NIPSNAP3A CHRNA4 GNPAT CPS1 SETX HEXB WDR45 ETV1 NDUFA6 PRKN MRRF TP53 SLC20A2 HSPB3 PET100 GRN COX15 ECSIT AIFM1 SCO2 UQCR10 NDUFAF5 NDUFS2 LIPT1 NDUFB1

Column: supp_gr.210609.116_Supplemental_Table_S4.docx-0-Genes_analysed_by_phenotype_5
Caption: Supplemental Material
Genes (25): CHRNA7 FBLN5 PPT1 NDUFA7 SLC52A3 VPS13A LRPPRC NDUFS3 BSCL2 UQCR11 CPT1A NDUFB10 PSAP TACO1 TRAP1 PHYH GOLPH3 HSPB7 ECHS1 NDUFAF6 SDHA NARS2 NPL AMACR ELAC2

Column: supp_gr.210609.116_Supplemental_Table_S4.docx-0-Genes_analysed_by_phenotype_6
Caption: Supplemental Material
Genes (24): SDHAF1 NDUFA8 SLC5A7 GPAM ANGEL2 TRAP1 FBXO38 NDUFA1 LYRM4 NDUFS4 C1QB CHRNB2 NUBPL TRAPPC2 EPHX1 ATP13A2 PNPT1 HSPB8 S1PR3 NDUFS2 NDUFB11 UQCRB FBN3 CYC1

Column: supp_gr.210609.116_Supplemental_Table_S4.docx-0-Genes_analysed_by_phenotype_7
Caption: Supplemental Material
Genes (21): MCCC2 CHMP2B NDUFB2 NDUFA10 OPA1 TRAPPC5 COA8 SMAD2 NDUFS3 POLG GYG2 SPHK1 COASY SDHD FOXRED1 UQCRC1 IGHMBP2 NDUFA9 NDUFS5 DGUOK FARS2

Column: supp_gr.210609.116_Supplemental_Table_S4.docx-0-Genes_analysed_by_phenotype_8
Caption: Supplemental Material
Genes (24): NDUFA11 GOT1 NDUFS6 OPA3 NDUFS4 DLAT UQCRC2 POLG2 CP NDUFB3 FASTKD2 GYG2 UGCG NDUFAB1 LMNA HFE SFXN4 SMAD3 TRMU MFF TTC19 CKB CLEC4M ATP5F1A

Column: supp_gr.210609.116_Supplemental_Table_S4.docx-0-Genes_analysed_by_phenotype_9
Caption: Supplemental Material
Genes (21): SLC25A4 FBN3 UQCRFS1 PPARG NDUFS7 NDUFA12 MGST3 GOT1L1 AARS2 MFN2 ATP5F1E DLD COA5 NDUFAF1 DCAF17 TSFM IARS2 NDUFB4 OXCT1 CKM HMGCS2

Column: supp_gr.210609.116_Supplemental_Table_S4.docx-0-Genes_analysed_by_phenotype_10
Caption: Supplemental Material
Genes (20): GOT2 SLC35G2 UQCRH ATPAF2 NDUFB5 PARS2 NDUFA13 DNA2 ACAD8 COA6 HNF1A TTC19 MPC1 PLEKHG5 NDUFS8 TARDBP PRR36 LRPPRC NDUFAF2 FOXRED1

Column: supp_gr.210609.116_Supplemental_Table_S4.docx-0-Genes_analysed_by_phenotype_11
Caption: Supplemental Material
Genes (23): PC FTL UQCRQ PTCD1 TTPA NDUFV1 CKMT2 NDUFA10 FXN NDUFB6 GPT COX10 MPV17 POLG PDHA1 SUGCT NDUFAF3 BCS1L TRPV4 ACAD9 HOGA1 DNAH8 NDUFA2

Column: supp_gr.210609.116_Supplemental_Table_S10.docx-0-Unnamed_0
Caption: Supplemental Material
Genes (11): GRN PON1 GBA1 LRRK2 TREM2 SNCA SQSTM1 SCARB2 PON3 PON2 PFN1

Column: supp_gr.210609.116_Supplemental_Clinical_data.xlsx-Pathogenic_heterozygous-Gene
Caption: Supplemental Material
Genes (8): PRNP SOD1 PSEN1 HEXA NOTCH3 FUS DNAJC5 GRN

Column: supp_gr.210609.116_Supplemental_Clinical_data.xlsx-Likely_pathogenic_heterozygous-Gene
Caption: Supplemental Material
Genes (6): GRN PSEN2 SQSTM1 APP CHMP2B PSEN1

Column: supp_gr.210609.116_Supplemental_Clinical_data.xlsx-Pathogenicity_questioned-Gene
Caption: Supplemental Material
Genes (8): NOTCH3 SNCA CHMP2B FUS SOD1 DAO PSEN2 PSEN1

Column: supp_gr.210609.116_Supplemental_Clinical_data.xlsx-Uncertain_Significance-Gene
Caption: Supplemental Material
Genes (21): GIGYF2 APP MAPT MATR3 GRN C9orf72 FUS EIF4G1 CHCHD10 CHMP2B DCTN1 DAO PFN1 PSEN2 VPS35 UBQLN2 VCP HTRA2 SQSTM1 PRNP PSEN1

Column: supp_gr.210609.116_Supplemental_Clinical_data.xlsx-Likely_Benign-Gene
Caption: Supplemental Material
Genes (27): HTRA2 HNRNPA2B1 MAPT DAO PFN1 FUS COQ2 GRN PRNP C9orf72 ANG SQSTM1 NOTCH3 PSEN2 VCP DCTN1 GIGYF2 UBQLN2 VPS35 HNRNPA1 SOD1 CHMP2B CHCHD10 EIF4G1 MATR3 VAPB APP

Column: supp_gr.210609.116_Supplemental_Clinical_data.xlsx-Benign-Gene
Caption: Supplemental Material
Genes (6): GIGYF2 GRN DCTN1 PSEN2 MAPT VAPB

Column: supp_gr.210609.116_Supplemental_Table_S3.docx-0-Gee
Caption: Supplemental Material
Genes (48): DPP6 SCARB2 HTRA2 SOD1 ANG VAPB PSEN1 UCHL1 SQSTM1 SETX FBXO7 SIGMAR1 MAPT HNRNPA2B1 PINK1 VCP PRNP DCTN1 ALS2 DAO MATR3 PON1 PFN1 PON3 EIF4G1 PRPH TREM2 CHCHD10 APP OPTN UBQLN2 C9orf72 PSEN2 PRKN VPS35 PARK7 SNCA COQ2 GIGYF2 FUS HNRNPA1 GRN CHMP2B LRRK2 GBA1 SPG11 APOE TARDBP

Column: supp_gr.210609.116_Supplemental_Table_S2.docx-0-Gene
Caption: Supplemental Material
Genes (43): APP PON1 SOD1 VAPB TREM2 CHCHD10 FBXO7 APOE SIGMAR1 LRRK2 VCP CHMP2B OPTN FUS GRN UBQLN2 PINK1 PRPH ANG PARK7 PFN1 VPS35 ALS2 DCTN1 PRKN MATR3 PON3 EIF4G1 TARDBP SETX DAO PRNP MAPT PSEN2 SQSTM1 DPP6 COQ2 NOTCH3 SPG11 SCARB2 PSEN1 GBA1 SNCA

Column: supp_gr.210609.116_Supplemental_Table_S8.docx-0-Gene
Caption: Supplemental Material
Genes (13): SQSTM1 PON1 GRN APOE PFN1 PON3 LRRK2 SNCA TREM2 CHMP2B GBA1 PON2 SCARB2

Column: supp_gr.210609.116_Supplemental_Table_S7.docx-0-Gene
Caption: Supplemental Material
Genes (8): SCARB2 SPG11 PRPH APP PRKN LRRK2 APOE DAO
